Paper: PMC13578107
Source: Rummagene, which extracts columns of genes from supplementary tables. Genes are given as human symbols even where the study used another organism, and not in the table's order.

Column: v1.xml-TABLE_2-Gene; v1.xml-TABLE_4-Gene; v1.xml-TABLE_5-Gene; JCH-28-e70361-s001.docx-2-Gene; JCH-28-e70361-s001.docx-4-Gene; and 1 more
Genes (8): ABCC4 ABCG2 SLC17A3 SLC22A11 SLC22A12 SLC22A6 SLC22A7 SLC2A9
